Source: Rummagene, which extracts columns of genes from supplementary tables. Genes are given as human symbols even where the study used another organism, and not in the table's order.

Genes (1716): AARS1, AASS, ABAT, ABCA2, ABCC8, ABCC9, ABCD1, ABCD4, ABHD16A, ABHD5, ACAD9, ACADS, ACBD6, ACO2, ACOX1, ACSF3, ACTB, ACTG1, ACTL6A, ACTL6B, ACVR1, ACY1, ADAM22, ADAR, ADARB1, ADAT3, ADD3, ADGRG1, ADGRL1, ADK, ADNP, ADPRS, ADSL, AFF2, AFF3, AFF4, AFG2A, AFG2B, AGA, AGAP1, AGMO, AGO1, AGO2, AGPAT2, AGPS, AGTPBP1, AHCY, AHDC1, AHI1, AIFM1, AIMP1, AIMP2, AK1, AKT3, ALDH18A1, ALDH3A2, ALDH5A1, ALDH7A1, ALG1, ALG11, ALG12, ALG13, ALG2, ALG3, ALG6, ALG8, ALG9, ALKBH8, AMER1, AMFR, AMPD2, AMT, ANAPC1, ANK2, ANK3, ANKRD11, ANKRD17, ANKS1B, ANO10, ANO4, AP1B1, AP1G1, AP1S1, AP1S2, AP2M1, AP3B1, AP3B2, AP4B1, AP4E1, AP4M1, AP4S1, APC2, APTX, ARCN1, ARF1, ARF3, ARFGEF1, ARFGEF2, ARG1, ARHGAP32, ARHGEF9, ARID1A, ARID1B, ARID2, ARL13B, ARL3, ARL6, ARMC9, ARPC4, ARSA, ARSL, ARV1, ARX, ASH1L, ASL, ASNS, ASPA, ASPM, ASS1, ASXL1, ASXL2, ASXL3, ATAD3A, ATG7, ATIC, ATN1, ATP1A1, ATP1A2, ATP1A3, ATP2A2, ATP2B1, ATP2B2, ATP5F1E, ATP5PO, ATP6AP2, ATP6V0A2, ATP6V0C, ATP6V1A, ATP6V1B2, ATP7A, ATP8A2, ATP9A, ATR, ATRX, ATXN7L3, AUH, AUTS2, B3GALNT2, B3GALT6, B3GAT3, B3GLCT, B4GALNT1, B4GALT1, B4GALT7, B9D1, BAP1, BAZ2B, BBS1, BBS10, BBS12, BBS2, BBS4, BBS5, BBS7, BBS9, BCAP31, BCAS3, BCKDHA, BCKDHB, BCKDK, BCL11A, BCL11B, BCOR, BCORL1, BCS1L, BICRA, BLM, BLOC1S1, BLTP1, BOD1, BOLA3, BORCS8, BPTF, BRAF, BRAT1, BRCA1, BRD4, BRF1, BRPF1, BRSK2, BRWD3, BSCL2, BTD, BUB1B, BUD13, C12orf57, C2orf69, CA2, CA5A, CA8, CACNA1A, CACNA1B, CACNA1C, CACNA1D, CACNA1E, CACNA1G, CACNA1H, CACNA1I, CACNA2D1, CACNA2D2, CAD, CAMK2A, CAMK2B, CAMK2D, CAMK4, CAMSAP1, CAMTA1, CAPN10, CAPN15, CAPRIN1, CARS1, CARS2, CASK, CASP2, CBL, CBS, CBY1, CC2D1A, CC2D2A, CCBE1, CCDC174, CCDC22, CCDC32, CCDC47, CCDC82, CCDC88A, CCDC88C, CCND2, CDC42, CDC42BPB, CDH11, CDH2, CDK10, CDK13, CDK19, CDK5RAP2, CDK6, CDK8, CDK9, CDKL5, CDON, CELF2, CENPE, CENPF, CEP104, CEP120, CEP135, CEP152, CEP19, CEP290, CEP41, CEP55, CEP57, CEP63, CEP83, CEP85L, CERT1, CHAMP1, CHD1, CHD2, CHD3, CHD4, CHD5, CHD7, CHD8, CHKA, CHKB, CHMP1A, CIC, CIT, CKAP2L, CLCN2, CLCN3, CLCN4, CLCN6, CLCN7, CLDN11, CLDN5, CLN3, CLN5, CLN6, CLN8, CLP1, CLPB, CLPP, CLTC, CNKSR1, CNKSR2, CNNM2, CNOT1, CNOT3, CNOT9, CNPY3, CNTNAP1, CNTNAP2, COA8, COASY, COG1, COG5, COG6, COG7, COG8, COL18A1, COL27A1, COL3A1, COL4A1, COL4A2, COLEC11, COLGALT1, COPB1, COPB2, COQ2, COQ4, COQ7, COQ8A, COX10, COX15, CPAP, CPE, CPLANE1, CPLX1, CPS1, CPSF3, CRADD, CRBN, CREBBP, CRELD1, CRIPT, CRLS1, CRPPA, CSDE1, CSF1R, CSGALNACT1, CSMD1, CSNK1G1, CSNK2A1, CSNK2B, CSPP1, CTBP1, CTCF, CTDP1, CTNNA2, CTNNB1, CTNND1, CTR9, CTSA, CTU2, CUL3, CUL4B, CUX1, CUX2, CWC27, CWF19L1, CYB5R3, CYFIP2, CYP26B1, CYP27A1, CYP2U1, D2HGDH, DAG1, DAGLA, DARS1, DBT, DCAF17, DCHS1, DCPS, DCX, DDB1, DDC, DDHD2, DDOST, DDX17, DDX23, DDX3X, DDX59, DDX6, DEAF1, DEGS1, DENND5A, DENND5B, DEPDC5, DHCR24, DHCR7, DHDDS, DHFR, DHPS, DHTKD1, DHX30, DHX37, DHX9, DIAPH1, DIP2C, DIS3L2, DKC1, DLAT, DLD, DLG3, DLG4, DLL1, DMD, DMPK, DMXL2, DNAH14, DNAJC12, DNAJC19, DNM1, DNM1L, DNMT3A, DNMT3B, DOCK3, DOCK4, DOCK6, DOCK7, DOHH, DONSON, DOT1L, DPAGT1, DPF2, DPH1, DPH5, DPM1, DPM3, DPP6, DPYD, DPYSL5, DSCAM, DTYMK, DYM, DYNC1H1, DYNC1I2, DYRK1A, EARS2, EBF3, EBP, ECHS1, EDEM3, EED, EEF1A2, EEF1B2, EEF1D, EEF2, EFL1, EFTUD2, EHMT1, EIF2AK2, EIF2AK3, EIF2B1, EIF2B2, EIF2B3, EIF2B4, EIF2B5, EIF2S3, EIF3F, EIF4A2, EIF4A3, EIF5A, ELAC2, ELOVL4, ELP2, EMC1, EMC10, EMG1, EML1, EMX2, ENTPD1, EP300, EPB41L3, EPG5, EPRS1, ERCC1, ERCC2, ERCC3, ERCC5, ERCC6, ERCC6L2, ERCC8, ERF, ERI1, ERLIN2, ESAM, ESCO2, ETHE1, EXOC7, EXOSC2, EXOSC3, EXOSC5, EXOSC8, EXOSC9, EXT2, EXTL3, EZH1, EZH2, FA2H, FAM149B1, FAM177A1, FAM50A, FANCD2, FAR1, FARS2, FARSA, FASTKD2, FAT1, FAT4, FBRSL1, FBXL3, FBXL4, FBXO11, FBXO28, FBXW11, FBXW7, FCSK, FDFT1, FEM1B, FERRY3, FEZF2, FGD1, FGF12, FGF13, FGFR1, FGFR2, FGFR3, FH, FIBP, FIG4, FILIP1, FITM2, FKRP, FKTN, FLNA, FLVCR1, FMN2, FMR1, FOLR1, FOSL2, FOXG1, FOXP1, FOXP2, FOXP4, FOXRED1, FRA10AC1, FRMD4A, FRMD5, FRMPD4, FRRS1L, FRY, FRYL, FTH1, FTSJ1, FUCA1, FUT8, FZR1, GABBR2, GABRA1, GABRA2, GABRA5, GABRB2, GABRB3, GABRD, GABRG2, GAD1, GALC, GALNT2, GALT, GAMT, GAN, GATA6, GATAD2B, GATM, GBA2, GCDH, GCH1, GCSH, GDF1, GDF11, GDI1, GEMIN4, GEMIN5, GFAP, GFM1, GFM2, GJC2, GK, GLB1, GLDC, GLI2, GLI3, GLIS3, GLRA2, GLUL, GM2A, GMPPA, GMPPB, GNAI1, GNAO1, GNAS, GNB1, GNB2, GNB5, GNPAT, GNPTAB, GNPTG, GNS, GOLGA2, GOT2, GPAA1, GPC3, GPC4, GPHN, GPT2, GRIA1, GRIA2, GRIA3, GRIA4, GRID2, GRIK2, GRIN1, GRIN2A, GRIN2B, GRIN2D, GRM1, GRM7, GSS, GSX2, GTF2E2, GTF2H5, GTPBP2, GTPBP3, GUSB, H1-4, H3-3A, H3-3B, H4C3, H4C5, H4C9, HACE1, HAX1, HCCS, HCFC1, HCN1, HCN2, HDAC3, HDAC4, HDAC8, HEATR3, HECTD4, HECW2, HEPACAM, HERC1, HERC2, HESX1, HEXA, HEXB, HGSNAT, HIBCH, HID1, HIKESHI, HIVEP2, HK1, HMBS, HMGB1, HMGCL, HNMT, HNRNPC, HNRNPD, HNRNPH1, HNRNPH2, HNRNPK, HNRNPR, HNRNPU, HNRNPUL2, HOXA1, HPCA, HPD, HPDL, HPRT1, HRAS, HS2ST1, HSD17B10, HSD17B4, HTRA2, HTT, HUWE1, HYCC1, IARS1, IDH2, IDS, IDUA, IER3IP1, IFIH1, IFT172, IFT74, IGF1, IGF1R, IKBKG, IL1RAPL1, IMPA1, IMPDH2, INPP4A, INPP5E, INPP5K, INSR, INTS1, INTS11, IPO8, IQSEC1, IQSEC2, IRF2BPL, IRX5, ISCA2, ITCH, ITGAV, ITPA, ITPR1, ITSN1, IVD, JAM2, JAM3, JARID2, KANSL1, KARS1, KAT5, KAT6A, KAT6B, KAT8, KATNB1, KATNIP, KCNA1, KCNA2, KCNA3, KCNB1, KCNB2, KCNC1, KCNC2, KCND2, KCNH1, KCNH5, KCNJ10, KCNJ11, KCNJ6, KCNK4, KCNK9, KCNMA1, KCNN2, KCNN3, KCNQ2, KCNQ5, KCNT1, KCNT2, KCTD7, KDM1A, KDM2B, KDM3B, KDM4B, KDM5A, KDM5B, KDM5C, KDM6A, KDM6B, KIAA0586, KIAA0753, KIDINS220, KIF11, KIF14, KIF1A, KIF2A, KIF4A, KIF5C, KIF7, KIFBP, KLHL15, KLHL20, KLHL27, KLHL7, KMT2A, KMT2B, KMT2C, KMT2D, KMT2E, KMT5B, KPNA7, KPTN, KRAS, L1CAM, L2HGDH, LAGE3, LAMA1, LAMA2, LAMB1, LAMC3, LAMP2, LARGE1, LARP1, LARP7, LARS2, LAS1L, LEO1, LETM1, LHX2, LIAS, LIG4, LINGO1, LINS1, LIPT2, LMBRD1, LMBRD2, LMNB1, LMNB2, LNPK, LONP1, LRP2, LRPPRC, LSS, LTBP1, LYRM7, LZTFL1, LZTR1, MAB21L1, MAB21L2, MACF1, MADD, MAF, MAG, MAGEL2, MAN1B1, MAN2B1, MAN2C1, MANBA, MAOA, MAP1B, MAP2K1, MAP2K2, MAP3K7, MAP4K4, MAPK1, MAPK8IP3, MAPKAPK5, MASP1, MAST1, MAST3, MAT1A, MBD5, MBOAT7, MBTPS2, MCCC2, MCM3AP, MCM6, MCOLN1, MCPH1, MDH2, MECP2, MED11, MED12, MED12L, MED13, MED13L, MED17, MED23, MED25, MED27, MEF2C, MEGF8, MEIS2, MESD, METTL23, METTL5, MFF, MFSD2A, MGAT2, MGME1, MICOS13, MICU1, MID1, MINPP1, MKKS, MLC1, MLYCD, MMAA, MMACHC, MMADHC, MMUT, MN1, MOCS1, MOCS2, MOGS, MORC2, MPC1, MPDU1, MPDZ, MPLKIP, MRAS, MRE11, MRPS22, MRPS34, MSL2, MSL3, MSMO1, MSTO1, MT-ATP6, MT-CO1, MT-CO2, MT-CO3, MT-ND5, MTFMT, MTO1, MTOR, MTR, MTRFR, MTRR, MTSS2, MVK, MYCBP2, MYCN, MYH10, MYO5A, MYRF, MYT1L, NAA10, NAA15, NAA20, NACC1, NAE1, NAGA, NAGLU, NALCN, NANS, NAPB, NARS1, NARS2, NAV3, NAXD, NAXE, NBEA, NBN, NCAPG2, NCKAP1, NCOR1, NDC1, NDE1, NDP, NDST1, NDUFA1, NDUFA11, NDUFA2, NDUFA6, NDUFAF2, NDUFAF3, NDUFAF4, NDUFAF5, NDUFAF6, NDUFAF8, NDUFB3, NDUFB8, NDUFC2, NDUFS1, NDUFS2, NDUFS3, NDUFS4, NDUFS7, NDUFS8, NDUFV1, NDUFV2, NECAP1, NECTIN1, NEDD4L, NEMF, NEU1, NEURL4, NEUROD2, NEUROG1, NEXMIF, NF1, NFASC, NFIA, NFIB, NFIX, NFU1, NGLY1, NHLRC2, NHS, NIPBL, NKAP, NKX6-2, NLGN3, NLRP3, NONO, NOTCH3, NOVA2, NPRL2, NR2F1, NR2F2, NR4A2, NRAS, NRCAM, NRROS, NRXN1, NSD1, NSD2, NSDHL, NSRP1, NSUN2, NT5C2, NTNG2, NTRK1, NTRK2, NUBPL, NUDT2, NUP107, NUP188, NUP214, NUS1, OCLN, OCRL, ODC1, OFD1, OGDH, OGDHL, OGT, OPHN1, ORC1, OSGEP, OTC, OTUD5, OTUD6B, OTX2, OXR1, P4HTM, PACS1, PACS2, PAFAH1B1, PAH, PAK1, PAK3, PAN2, PANK2, PARN, PARS2, PAX5, PAX6, PBX1, PC, PCCA, PCCB, PCDH12, PCDH19, PCDHGC4, PCGF2, PCLO, PCNT, PCYT2, PDE2A, PDE4D, PDE6D, PDHA1, PDHX, PDZD8, PEPD, PET100, PEX1, PEX10, PEX11B, PEX12, PEX13, PEX14, PEX2, PEX26, PEX5, PEX6, PEX7, PGAP1, PGAP2, PGAP3, PGK1, PGM2L1, PGM3, PHACTR1, PHF21A, PHF5A, PHF6, PHF8, PHGDH, PHIP, PI4KA, PIBF1, PIDD1, PIGA, PIGB, PIGC, PIGG, PIGH, PIGK, PIGL, PIGN, PIGO, PIGP, PIGQ, PIGS, PIGT, PIGU, PIGV, PIGW, PIGY, PIK3CA, PIK3R1, PIK3R2, PIP5K1C, PISD, PITRM1, PLA2G6, PLAA, PLCB1, PLCH1, PLEKHG2, PLK4, PLP1, PLPBP, PLXNA1, PLXNA3, PLXNB2, PMM2, PMPCA, PMPCB, PNKP, PNPLA6, PNPLA8, PNPO, PNPT1, POGZ, POLA1, POLG, POLR1A, POLR1C, POLR2A, POLR3A, POLR3B, POLRMT, POMGNT1, POMK, POMT1, POMT2, POR, POU3F2, POU3F3, POU4F1, PPFIA3, PPFIBP1, PPIL1, PPM1D, PPOX, PPP1CB, PPP1R12A, PPP1R15B, PPP1R21, PPP1R3F, PPP2CA, PPP2R1A, PPP2R5D, PPP3CA, PPT1, PQBP1, PRDM13, PRDM15, PREPL, PRICKLE2, PRKACB, PRKAR1B, PRKCG, PRKD1, PRKRA, PRMT7, PRODH, PRORP, PROSER1, PRPF19, PRPF8, PRPS1, PRR12, PRRT2, PRUNE1, PSAP, PSAT1, PSMC3, PSMC5, PSMD11, PSMD12, PSPH, PTCH1, PTCHD1, PTDSS1, PTEN, PTPMT1, PTPN11, PTPN23, PTRH2, PTRHD1, PTS, PUF60, PUM1, PURA, PUS1, PUS3, PUS7, PYCR1, PYCR2, QARS1, QDPR, QRICH1, RAB11A, RAB11B, RAB18, RAB1A, RAB23, RAB27A, RAB39B, RAB3GAP1, RAB3GAP2, RAB5C, RABGAP1, RAC1, RAC3, RAD21, RAF1, RAI1, RALA, RALGAPA1, RAP1B, RAP1GDS1, RARB, RARS1, RARS2, RBBP5, RBBP8, RBFOX1, RBL2, RBM10, RBPJ, RCBTB1, RELN, RERE, RFT1, RFX3, RFX7, RGS6, RHOBTB2, RIC1, RIMS2, RIT1, RLIM, RMND1, RNASEH2A, RNASEH2B, RNASEH2C, RNASET2, RNF113A, RNF125, RNF13, RNF213, RNF220, RNFT2, RNH1, RNPC3, ROBO1, ROGDI, RORA, RORB, RPGRIP1L, RPH3A, RPL10, RPS6KA3, RRAS2, RRM2B, RSPRY1, RSRC1, RTEL1, RTN4IP1, RTTN, RUSC2, SALL1, SAMD9, SAMHD1, SART3, SASS6, SATB1, SATB2, SBDS, SC5D, SCAF4, SCAMP5, SCAPER, SCN10A, SCN1A, SCN1B, SCN2A, SCN3A, SCN8A, SCO1, SCO2, SCYL1, SCYL2, SDCCAG8, SDHA, SDHAF1, SDHB, SDHD, SEMA6B, SENP7, SEPHS1, SEPSECS, SERAC1, SET, SETBP1, SETD1A, SETD1B, SETD2, SETD5, SFXN4, SGPL1, SGSH, SGSM3, SHANK2, SHANK3, SHH, SHMT2, SHOC2, SHQ1, SHROOM4, SIAH1, SIK1, SIL1, SIN3A, SIN3B, SIX3, SKI, SKIC3, SLC12A2, SLC12A5, SLC12A6, SLC13A5, SLC16A2, SLC17A5, SLC18A2, SLC19A3, SLC1A2, SLC1A4, SLC25A1, SLC25A12, SLC25A15, SLC25A19, SLC25A22, SLC25A42, SLC2A1, SLC30A9, SLC32A1, SLC33A1, SLC35A2, SLC35A3, SLC35B2, SLC35C1, SLC38A3, SLC39A8, SLC44A1, SLC45A1, SLC46A1, SLC4A10, SLC4A4, SLC5A7, SLC6A1, SLC6A17, SLC6A3, SLC6A8, SLC6A9, SLC9A6, SLC9A7, SLF2, SLITRK2, SMAD4, SMARCA1, SMARCA2, SMARCA4, SMARCA5, SMARCB1, SMARCC1, SMARCC2, SMARCD1, SMARCE1, SMC1A, SMC3, SMG8, SMG9, SMOC1, SMPD1, SMPD4, SMS, SNAP25, SNAP29, SNAPC4, SNF8, SNIP1, SNRPB, SNX14, SNX27, SON, SOS1, SOS2, SOX10, SOX11, SOX2, SOX3, SOX4, SOX5, SOX6, SP9, SPART, SPECC1L, SPEN, SPG11, SPOP, SPOUT1, SPR, SPRED1, SPRED2, SPTAN1, SPTBN1, SPTBN2, SPTBN4, SRCAP, SRD5A3, SRP54, SRPK3, SRRM2, SRSF1, SSR4, ST3GAL3, ST3GAL5, STAG1, STAG2, STAMBP, STEEP1, STIL, STIM1, STRA6, STRADA, STT3A, STUB1, STX1A, STX1B, SUCLA2, SUFU, SUOX, SUPT16H, SURF1, SUZ12, SVBP, SYN1, SYNCRIP, SYNGAP1, SYNJ1, SYP, SYT1, SZT2, TAB2, TACO1, TAF1, TAF13, TAF2, TAF4, TAF6, TAF8, TANC2, TANGO2, TAOK1, TARS2, TASP1, TAT, TBC1D20, TBC1D23, TBC1D24, TBC1D2B, TBC1D7, TBCD, TBCE, TBCK, TBL1XR1, TBR1, TBX2, TCEAL1, TCF12, TCF20, TCF4, TCF7L2, TCN2, TCTN2, TDP2, TECPR2, TECR, TEFM, TELO2, TET3, TFE3, TGIF1, TH, THG1L, THOC2, THOC6, THRA, THUMPD1, TIAM1, TIMM50, TIMM8A, TIMMDC1, TKFC, TKT, TLK2, TM4SF20, TMCO1, TMEM106B, TMEM107, TMEM147, TMEM161B, TMEM165, TMEM184B, TMEM216, TMEM218, TMEM222, TMEM231, TMEM237, TMEM240, TMEM63A, TMEM63B, TMEM63C, TMEM67, TMEM70, TMEM94, TMTC3, TMX2, TNIK, TNPO2, TNR, TNRC6B, TOE1, TOGARAM1, TOP3A, TOR1A, TOR1AIP1, TP53RK, TP73, TPI1, TPK1, TPO, TPP1, TPP2, TPRKB, TRA2B, TRAF7, TRAIP, TRAK1, TRAPPC10, TRAPPC11, TRAPPC12, TRAPPC2L, TRAPPC4, TRAPPC6B, TRAPPC9, TREX1, TRIM71, TRIM8, TRIO, TRIP12, TRIT1, TRMT1, TRMT10A, TRMT5, TRNT1, TRPM3, TRRAP, TSC1, TSC2, TSEN15, TSEN2, TSEN54, TSFM, TSHB, TSPAN7, TSPOAP1, TTC5, TTC8, TTI1, TTI2, TUBA1A, TUBB, TUBB2A, TUBB2B, TUBB3, TUBB4A, TUBG1, TUBGCP2, TUBGCP4, TUBGCP6, TUSC3, TWNK, U2AF2, UBA2, UBA5, UBAP2L, UBE2A, UBE3A, UBE3B, UBE4A, UBR1, UBR7, UBTF, UFC1, UFM1, UFSP2, UGDH, UGP2, UNC45A, UNC79, UNC80, UPF3B, UQCC2, USP27X, USP7, USP9X, VAC14, VAMP2, VARS1, VARS2, VCP, VLDLR, VMA22, VPS11, VPS13B, VPS13D, VPS16, VPS35L, VPS37A, VPS41, VPS4A, VPS50, VPS53, VRK1, WAC, WARS1, WARS2, WASF1, WASHC4, WASHC5, WBP4, WDFY3, WDR26, WDR37, WDR4, WDR45, WDR45B, WDR5, WDR62, WDR73, WDR81, WIPI2, WLS, WNK3, WNT1, WWOX, XPA, XRCC4, XYLT1, YAP1, YARS1, YIF1B, YWHAG, YY1, ZBTB11, ZBTB18, ZBTB20, ZBTB24, ZBTB47, ZBTB7A, ZC4H2, ZDHHC9, ZEB2, ZFHX3, ZFHX4, ZFTRAF1, ZFX, ZFYVE26, ZIC1, ZIC2, ZMIZ1, ZMYM2, ZMYM3, ZMYND11, ZMYND8, ZNF142, ZNF148, ZNF292, ZNF335, ZNF407, ZNF462, ZNF526, ZNF699, ZNF711, ZNHIT3, ZNRF3, ZRSR2, ZSCAN10, ZSWIM6
Column: 41467_2025_65346_MOESM8_ESM.xlsx-Intellectual_Disability-symbol

Genes (209): ABCA1, ACVRL1, ADH1C, ADORA1, ALDOA, ANG, ANKRD13A, ANKRD30A, APOE, ARSB, ATG4C, ATP13A2, ATP1A3, ATP6AP2, ATXN3, AXIN1, BLTP3B, C11orf21, CABIN1, CACNA1H, CACNA1I, CALML4, CAPS2, CD36, CEL, CEP131, CHCHD2, CHD8, CNTN4, COL12A1, COL15A1, COL6A5, CP, CSMD1, CTTNBP2, CYP2D6, DARS1, DCTN1, DEFB126, DIS3, DMXL2, DNAH8, DNAJC13, DNAJC6, EIF4G1, ELOA2, EPHA7, EPPK1, FAM47E, FAM90A1, FAT2, FBXL17, FBXO42, FBXO7, FER1L6, FXN, GARIN4, GBA1, GCH1, GET3, GH2, GIGYF2, GJB6, GLUD2, GPATCH2L, GPATCH8, GRAMD1C, GRN, GYPA, HELT, HFE, HTRA2, IFI35, ITPR1, KALRN, KCNK16, KCNV2, KIF21A, L2HGDH, LAMA2, LCT, LIPI, LPA, LRP10, LRRK2, LRRTM3, MAD1L1, MAP3K1, MAP3K6, MAPT, MCCC1, MFN2, MGA, MGRN1, MIA2, MKS1, MNS1, MS4A5, MTIF2, MYOC, NOP56, NPC1, NR4A2, NUP98, NUS1, OGN, OR2T35, OR5A2, OR7G3, OR8B3, OSCAR, OVCH2, OXGR1, P3H1, PARK7, PATJ, PCDHA9, PDGFRB, PEPD, PIK3R4, PINK1, PKMYT1, PLA2G6, PLIN4, PLXNA4, PMEL, PML, PNKD, PODXL, POLG, PPM1K, PPP2CB, PRB3, PRKN, PRKRA, PRMT3, PRSS48, PRSS57, PSD4, PSEN1, PTCHD3, PTEN, PTPRF, PTPRH, PTRHD1, PZP, RAB39B, RB1CC1, RET, RFPL2, RIC3, RUNDC3A, RUSC2, SACK1A, SCARF2, SCN3A, SCNN1A, SLC12A6, SLC18A2, SLC22A5, SLC30A10, SLC52A1, SLC5A9, SLC6A3, SMARCA4, SMPD1, SMPD3, SNCA, SNCAIP, SPAST, SPG7, SPTB, SRGAP1, STK36, SVOPL, SYNJ1, TARDBP, TAS2R42, TBC1D24, TBC1D8, TCHHL1, TENT2, TFAP2B, TH, TMEM134, TMEM230, TMEM240, TNR, TRAF7, TRIM24, TSC2, TSHZ3, TTBK2, TWNK, UCHL1, UQCRC1, USP20, VAC14, VAPB, VCP, VEPH1, VPS13C, VPS35, VPS53, WDR35, WDR45, WFS1, ZNF516, ZNF543
Column: 41467_2025_65346_MOESM8_ESM.xlsx-Parkinson_s-ACMSD

Genes (1157): ABCB1, ABI1, ABL2, ABRAXAS1, ACKR3, ACSL3, ACSL6, ACTB, ACTG1, ACVR1, ACVR1B, ACVR2A, ADARB2, ADGRA2, ADHFE1, AFDN, AFF1, AFF3, AFF4, AGO1, AGO2, AJUBA, AKT1, AKT2, AKT3, ALB, ALDH1L2, ALDH2, ALK, ALOX12B, AMER1, ANKRD11, ANKRD26, APC, APH1A, APLNR, APOBEC3B, AR, ARAF, ARFRP1, ARHGAP26, ARHGAP35, ARHGEF12, ARHGEF28, ARID1A, ARID1B, ARID2, ARID3A, ARID3B, ARID3C, ARID4A, ARID4B, ARID5A, ARID5B, ARNT, ASMTL, ASPSCR1, ASXL1, ASXL2, ATF1, ATG5, ATIC, ATM, ATP1A1, ATP2B3, ATP6AP1, ATP6V1B2, ATR, ATRIP, ATRX, ATXN2, ATXN7, AURKA, AURKB, AXIN1, AXIN2, AXL, B2M, BAALC, BABAM1, BACH2, BAP1, BARD1, BAX, BBC3, BCL10, BCL11A, BCL11B, BCL2, BCL2L1, BCL2L11, BCL2L2, BCL3, BCL6, BCL7A, BCL9, BCL9L, BCOR, BCORL1, BCR, BIRC3, BLM, BMPR1A, BRAF, BRCA1, BRCA2, BRD3, BRD4, BRIP1, BRSK1, BTG1, BTG2, BTK, BTLA, BUB1B, CACNA1D, CAD, CALR, CAMTA1, CANT1, CARD11, CARM1, CARS1, CASP8, CBFA2T3, CBFB, CBL, CBLB, CBLC, CCDC6, CCN6, CCNB1IP1, CCNB3, CCND1, CCND2, CCND3, CCNE1, CCNQ, CCT6B, CD19, CD22, CD274, CD276, CD28, CD36, CD58, CD70, CD74, CD79A, CD79B, CDC42, CDC50A, CDC73, CDH1, CDH11, CDH2, CDH4, CDK12, CDK4, CDK6, CDK8, CDKN1A, CDKN1B, CDKN1C, CDKN2A, CDKN2B, CDKN2C, CDX2, CEBPA, CENPA, CEP43, CHCHD7, CHD2, CHD4, CHEK1, CHEK2, CHIC2, CHN1, CHTF8, CIC, CIITA, CILK1, CKS1B, CLIP1, CLP1, CLTC, CLTCL1, CMTR2, CNBP, CNOT3, CNTRL, COL1A1, COL2A1, COP1, CPS1, CRBN, CREB1, CREB3L1, CREB3L2, CREBBP, CRKL, CRLF2, CRTC1, CRTC3, CSDE1, CSF1, CSF1R, CSF3R, CTCF, CTDNEP1, CTLA4, CTNNA1, CTNNB1, CTR9, CUL3, CUL4A, CUX1, CXCR4, CYLD, CYP17A1, CYP19A1, CYSLTR2, DAXX, DAZAP1, DCTN1, DCUN1D1, DDB2, DDIT3, DDR1, DDR2, DDX10, DDX3X, DDX4, DDX41, DDX5, DDX6, DEK, DICER1, DIS3, DKK1, DKK2, DKK3, DKK4, DNAJB1, DNM2, DNMT1, DNMT3A, DNMT3B, DOT1L, DPYD, DROSHA, DTX1, DUSP2, DUSP22, DUSP4, DUSP9, E2F3, EBF1, ECSIT, ECT2L, EED, EGFL7, EGFR, EGR1, EGR2, EIF1AX, EIF2B1, EIF3E, EIF4A2, EIF4E, ELF3, ELF4, ELK4, ELL, ELL2, ELN, ELOC, ELP2, EML4, EMSY, EP300, EP400, EPAS1, EPCAM, EPHA3, EPHA5, EPHA7, EPHB1, EPHB4, EPOR, EPS15, ERBB2, ERBB3, ERBB4, ERC1, ERCC1, ERCC2, ERCC3, ERCC4, ERCC5, ERF, ERG, ERRFI1, ESCO2, ESR1, ETAA1, ETNK1, ETS1, ETV1, ETV4, ETV5, ETV6, EWSR1, EXOSC6, EXT1, EXT2, EZH1, EZH2, EZHIP, EZR, FAF1, FANCA, FANCC, FANCD2, FANCE, FANCF, FANCG, FANCI, FANCL, FANCM, FAS, FAT1, FAT4, FBXO11, FBXO31, FBXW2, FBXW7, FCGR2B, FCRL4, FES, FEV, FGF1, FGF10, FGF12, FGF14, FGF19, FGF2, FGF23, FGF3, FGF4, FGF5, FGF6, FGF7, FGF8, FGF9, FGFR1, FGFR2, FGFR3, FGFR4, FH, FHIT, FIP1L1, FLCN, FLI1, FLT1, FLT3, FLT4, FLYWCH1, FNBP1, FOLH1, FOLR1, FOXA1, FOXF1, FOXL2, FOXN4, FOXO1, FOXO3, FOXO4, FOXP1, FRS2, FSTL1, FSTL3, FUBP1, FURIN, FUS, FYN, FZR1, GAB1, GAB2, GABRA6, GADD45B, GAS7, GATA1, GATA2, GATA3, GATA4, GATA6, GID4, GLI1, GMPS, GNA11, GNA12, GNA13, GNAQ, GNAS, GNB1, GOLGA5, GOPC, GPC3, GPHN, GPS2, GRB7, GREM1, GRIN2A, GRM3, GSK3B, GTF2I, GTSE1, H1-2, H1-3, H1-4, H1-5, H2AC11, H2AC16, H2AC17, H2AC6, H2BC11, H2BC12, H2BC17, H2BC4, H2BC5, H2BC8, H3-3A, H3-3B, H3-4, H3-5, H3C1, H3C10, H3C11, H3C12, H3C13, H3C14, H3C15, H3C2, H3C3, H3C4, H3C6, H3C7, H3C8, H4C6, H4C9, HDAC1, HDAC2, HDAC4, HDAC7, HERPUD1, HEY1, HFE, HGF, HIF1A, HIP1, HIRA, HLA-A, HLA-B, HLA-C, HLF, HMGA1, HMGA2, HNF1A, HNF1B, HNRNPA2B1, HOOK3, HOXA11, HOXA13, HOXA3, HOXA9, HOXB13, HOXC11, HOXC13, HOXD11, HOXD13, HRAS, HSD17B2, HSD3B1, HSP90AA1, HSP90AB1, HTATIP2, ICOSLG, ID1, ID3, IDH1, IDH2, IFNAR1, IFNGR1, IGF1, IGF1R, IGF2, IGH, IGK, IGL, IKBKB, IKBKE, IKZF1, IKZF2, IKZF3, IL10, IL2, IL21R, IL3, IL6ST, IL7R, ING1, INHA, INHBA, INPP4A, INPP4B, INPP5D, INPPL1, INSR, INTS6, IQGAP1, IRF1, IRF2, IRF4, IRF8, IRS1, IRS2, IRS4, ITK, ITPKB, JAK1, JAK2, JAK3, JARID2, JAZF1, JUN, KAT6A, KAT6B, KAT7, KBTBD4, KCNJ5, KDM2B, KDM4C, KDM5A, KDM5C, KDM5D, KDM6A, KDR, KDSR, KEAP1, KEL, KIF5B, KIT, KLF2, KLF3, KLF4, KLF5, KLF6, KLHL6, KLK2, KMT2A, KMT2B, KMT2C, KMT2D, KMT5A, KNL1, KNSTRN, KRAS, KSR2, KTN1, LARP4B, LASP1, LATS1, LATS2, LCK, LCP1, LEF1, LGR5, LIFR, LMNA, LMO1, LMO2, LPP, LRIG3, LRP1B, LRP5, LRP6, LRRK2, LTB, LTK, LYL1, LYN, LZTR1, MAD2L2, MAF, MAFB, MAGED1, MAL2, MALT1, MAML2, MAP2K1, MAP2K2, MAP2K4, MAP3K1, MAP3K13, MAP3K14, MAP3K21, MAP3K6, MAP3K7, MAP4K4, MAPK1, MAPK3, MAPKAP1, MAX, MBD4, MBD6, MCL1, MDC1, MDM2, MDM4, MECOM, MED12, MEF2B, MEF2C, MEF2D, MEN1, MERTK, MET, MGA, MGAM, MIB1, MIDEAS, MITF, MKI67, MKNK1, MLF1, MLH1, MLH3, MLLT1, MLLT10, MLLT11, MLLT3, MLLT6, MN1, MNX1, MOB3B, MPEG1, MPL, MRE11, MRTFA, MS4A1, MSH2, MSH3, MSH6, MSI1, MSI2, MSN, MST1, MST1R, MTAP, MTCP1, MTHFD2, MTOR, MUC1, MUTYH, MYB, MYBL1, MYC, MYCL, MYCN, MYD88, MYH11, MYH9, MYO18A, MYO5A, MYOD1, NAB2, NACA, NADK, NBN, NCOA1, NCOA2, NCOA3, NCOA4, NCOR1, NCOR2, NCSTN, NDRG1, NEGR1, NF1, NF2, NFATC2, NFE2, NFE2L2, NFIB, NFKB2, NFKBIA, NFKBIE, NHERF1, NIN, NKX2-1, NKX3-1, NOD1, NONO, NOTCH1, NOTCH2, NOTCH3, NOTCH4, NPM1, NQO1, NR4A3, NRAS, NRG1, NSD1, NSD2, NSD3, NT5C2, NTHL1, NTRK1, NTRK2, NTRK3, NUF2, NUMA1, NUP214, NUP93, NUP98, NUTM1, NUTM2A, NUTM2B, NUTM2D, OLIG2, OMD, ONECUT2, P2RY8, PAFAH1B2, PAG1, PAK1, PAK3, PAK5, PALB2, PARP1, PARP2, PARP3, PASK, PATZ1, PAX3, PAX5, PAX7, PAX8, PBRM1, PBX1, PC, PCBP1, PCLO, PCM1, PCSK7, PDCD1, PDCD11, PDCD1LG2, PDE4DIP, PDGFB, PDGFRA, PDGFRB, PDK1, PDPK1, PDS5B, PER1, PGBD5, PGR, PHF1, PHF19, PHF6, PHLPP1, PHLPP2, PHOX2B, PICALM, PIGA, PIK3C2B, PIK3C2G, PIK3C3, PIK3CA, PIK3CB, PIK3CD, PIK3CG, PIK3R1, PIK3R2, PIK3R3, PIM1, PLAG1, PLCG1, PLCG2, PLK2, PMAIP1, PML, PMS1, PMS2, PNRC1, POLD1, POLE, POLG, POLQ, POT1, POU2AF1, POU2F2, POU3F2, POU3F4, POU5F1, PPARG, PPFIBP1, PPM1D, PPP1CB, PPP2R1A, PPP2R2A, PPP4R2, PPP6C, PRCC, PRDM1, PRDM14, PRDM16, PREX2, PRF1, PRKACA, PRKAR1A, PRKCI, PRKD1, PRKDC, PRKN, PRPF8, PRRX1, PRSS1, PRSS8, PSIP1, PSMB2, PTCH1, PTEN, PTK6, PTK7, PTP4A1, PTPN1, PTPN11, PTPN13, PTPN14, PTPN2, PTPN6, PTPRB, PTPRC, PTPRD, PTPRK, PTPRO, PTPRS, PTPRT, PUM1, QKI, RAB35, RABEP1, RAC1, RAC2, RAD17, RAD21, RAD50, RAD51, RAD51B, RAD51C, RAD51D, RAD52, RAD54L, RAF1, RALGDS, RANBP2, RAP1GDS1, RARA, RASA1, RASGEF1A, RB1, RBM10, RBM15, RECQL, RECQL4, REL, RELN, REST, RET, REV3L, RHEB, RHOA, RHOH, RICTOR, RIOK2, RIT1, RMI2, RNASEH2A, RNASEH2B, RNF213, RNF43, ROBO1, ROS1, RPL10, RPL22, RPL5, RPN1, RPS15, RPS6KA4, RPS6KB2, RPTOR, RRAGC, RRAS, RRAS2, RSPO2, RSPO3, RTEL1, RUNX1, RUNX1T1, RUNX2, RXRA, RYBP, S1PR2, SALL4, SAMD9, SAMD9L, SAMHD1, SBDS, SCG5, SDC4, SDHA, SDHAF2, SDHB, SDHC, SDHD, SEC31A, SEPTIN5, SEPTIN6, SEPTIN9, SERP2, SERPINB3, SERPINB4, SESN1, SESN2, SESN3, SET, SETBP1, SETD1A, SETD1B, SETD2, SETD3, SETD4, SETD5, SETD6, SETD7, SETDB1, SETDB2, SF3B1, SF3B2, SFPQ, SFRP1, SFRP2, SFRP4, SGK1, SH2B3, SH2D1A, SH3GL1, SHOC2, SHQ1, SIX1, SLC1A2, SLC34A2, SLC45A3, SLFN11, SLIT2, SLIT3, SLX4, SMAD2, SMAD3, SMAD4, SMARCA1, SMARCA2, SMARCA4, SMARCB1, SMARCD1, SMARCE1, SMC1A, SMC3, SMG1, SMO, SMYD3, SNCAIP, SND1, SNX29, SOCS1, SOCS2, SOCS3, SOS1, SOX10, SOX17, SOX2, SOX9, SP140, SPEN, SPOP, SPRED1, SPRTN, SQSTM1, SRC, SRP72, SRSF2, SRSF3, SS18, SS18L1, SSX1, SSX2, SSX4, STAG1, STAG2, STAT1, STAT2, STAT3, STAT4, STAT5A, STAT5B, STAT6, STIL, STK11, STK40, STRN, SUFU, SUZ12, SYK, SZT2, TAF1, TAF15, TAL1, TAL2, TAP1, TAP2, TBL1XR1, TBX3, TCEA1, TCF12, TCF3, TCF7L2, TCL1A, TCL1B, TEC, TEK, TENT5C, TERT, TET1, TET2, TET3, TFE3, TFEB, TFG, TFPT, TFRC, TGFBR1, TGFBR2, TIGAR, TIPARP, TLE1, TLE2, TLE3, TLE4, TLL2, TLX1, TLX3, TMEM127, TMPRSS2, TNFAIP3, TNFRSF11A, TNFRSF14, TNFRSF17, TNFSF13, TONSL, TOP1, TOP2A, TP53, TP53BP1, TP63, TPM3, TPM4, TPR, TRA, TRAF2, TRAF3, TRAF5, TRAF7, TRB, TRD, TRG, TRIB3, TRIM24, TRIM27, TRIM33, TRIP11, TRIP13, TRRAP, TSC1, TSC2, TSHR, TTL, TUSC3, TYK2, TYRO3, U2AF1, U2AF2, UBA1, UBE2A, UBR5, UBTF, UCHL1, UPF1, USP1, USP6, USP8, VAV1, VAV2, VEGFA, VHL, VTCN1, WAS, WDCP, WDR90, WHR1, WIF1, WRN, WT1, WWP1, WWTR1, XBP1, XIAP, XPA, XPC, XPO1, XRCC1, XRCC2, YAP1, YES1, YPEL5, YWHAE, YY1, YY1AP1, ZBTB16, ZBTB20, ZBTB7A, ZFHX3, ZFP36L1, ZFP36L2, ZMYM2, ZMYM3, ZNF217, ZNF24, ZNF331, ZNF384, ZNF521, ZNF703, ZNF750, ZNRF3, ZRSR2
Column: 41467_2025_65346_MOESM8_ESM.xlsx-Cancer-ABL1

Genes (189): ABCB1, ACE, ADD1, ADD2, ADH1C, ADH7, ADIPOQ, ADIPOR1, ADRA1A, ADRB1, ADRB2, ADRB3, AGER, AGT, AGTR1, AGXT, ALDH1A2, ALOX5, APLNR, APOA5, APOB, APOE, ARHGAP42, ARMS2, ATP2B1, ATP6AP2, AVPR1A, BAG6, BDKRB2, BHLHE22, BMPR1B, C1QTNF3, CABCOCO1, CACNB2, CAPZA1, CASQ2, CASZ1, CCHCR1, CD36, CDH13, CDKAL1, CFH, CHGA, CHRM3, CLCNKB, CLOCK, COMT, CORIN, CPQ, CSK, CYBA, CYP11B2, CYP17A1, CYP21A2, CYP2C19, CYP3A4, CYP3A5, CYP4A11, CYP4F2, DDAH2, DRAM1, DRD1, DRD2, ECE1, EDN1, EDN3, EDNRA, EGF, EMILIN1, EPHX2, ERAP1, FADS1, FAIM2, FAM78B, FES, FMO3, FPR1, FSTL4, FTO, GALNT2, GC, GCGR, GGT1, GGTLC1, GNB3, GNPDA2, GOSR2, GPR39, GRK4, GSTM5, GUCY1A1, HDAC9, HECTD4, HFE, HLA-DRB1, HMGB1, HNF1A, HTR2A, IFIH1, IGF2BP2, IGFBPL1, INS, INSR, IRS1, KCND2, KCNMB1, KCNQ1, KDM4A, KDR, KLHL29, LAD1, LDLR, LEP, LEPR, LGALS2, LLGL2, LMNA, LRP5, LRRC7, MACROD2, MC4R, MMP1, MMP3, MMP9, MOV10, MPHOSPH6, MSRA, MTHFR, MYH11, MYL2, MYO1D, MYO6, NANOS3, NEDD4L, NLRP6, NOS3, NPHS1, NPPA, NR3C2, NT5C2, OAS3, PARP1, PDC, PDGFD, PDX1, PLA2G7, PLCE1, PON1, PPARG, PPARGC1A, PRKCH, PRKN, RABGAP1L, REN, RGS2, RGS5, RNLS, ROPN1, ROS1, RPL37, RYR2, SCNN1B, SDK1, SIRT1, SLC12A9, SLC39A12, SLC39A8, SLC6A2, ST8SIA4, STK39, TGFB1, TH, THRA, TINAGL1, TNXB, TREML2, TSLP, UCP2, UMOD, VDR, VNN1, WNK1, WNK4, XRCC1, XRCC4, ZC3HC1, ZFAT, ZNF831, ZP4
Column: 41467_2025_65346_MOESM8_ESM.xlsx-Hypertension-CRP

Genes (590): A2M, ABCG5, ABHD16A, ABR, ACAN, ACE, ACP1, ACSL6, ACTL7A, ADA, ADAD1, ADAM17, ADAMTS1, ADAMTS12, ADAMTS14, ADAMTS7, ADGRA1, ADIPOQ, ADORA2A, ADRB2, AFF3, AGER, AGFG1, AIF1, AIRE, ALDH1A1, ALKAL2, AMFR, AMPD1, ANAPC4, ANK3, ANKRD55, ANXA6, AP4B1, APOB, APOC1, APOM, ARHGEF3, ARID5B, ARL15, ATAT1, ATF6B, ATIC, ATP10D, ATP6V0A4, BAG6, BAK1, BANK1, BCL2L15, BCR, BCS1L, BLK, BLTP1, BORA, BRD2, BRPF1, BRWD1, BTLA, BTNL2, C1QA, C2, C5, C6orf15, C6orf47, C9orf72, CARD8, CARM1, CASP7, CASTOR1, CAT, CAV2, CCHCR1, CCL11, CCL2, CCL21, CCL24, CCL26, CCL5, CCR2, CCR5, CCR6, CD14, CD209, CD226, CD24, CD244, CD247, CD274, CD28, CD4, CD40, CD40LG, CD46, CD5L, CD69, CD80, CD86, CDK6, CELF2, CEP89, CERS6, CETP, CFB, CFH, CFTR, CHUK, CIITA, CIMAP2, CKAP2L, CLEC12A, CLEC16A, CLEC4A, CLEC4C, CLEC4D, CLEC4E, CLEC6A, CLEC7A, CLYBL, CNPY2, CNTRL, COL11A2, COL28A1, COTL1, CPED1, CSMD1, CSMD2, CTIF, CTLA4, CTNNA2, CUBN, CX3CR1, CXCL8, CYBA, CYBB, CYP17A1, CYP1A1, CYP1A2, CYP2R1, DARS1, DAXX, DCC, DDR1, DDX39B, DHCR7, DHFR, DHODH, DHX16, DNAH8, DNASE1, DNASE1L3, DNASE2, DNMT3B, DOCK9, DTD1, DUSP1, DXO, EGFL8, EGFR, EGR2, EHMT2, ELOVL6, ELP1, EMCN, EMSY, ERBB3, ERC2, ESR1, ESR2, ETS1, ETV7, EXOC4, EYA1, F2, FAM107A, FAM120B, FAM167A, FAM193A, FAS, FASLG, FCAR, FCGR2A, FCGR2B, FCGR3A, FCGR3B, FCN1, FCRL1, FCRL2, FCRL3, FCRL4, FCRL5, FGB, FHIT, FOXJ1, FOXJ3, FOXN1, FOXP3, GATA3, GBP6, GC, GDF15, GDF5, GGH, GHRL, GHSR, GLS, GNAQ, GNB3, GNL1, GP6, GPANK1, GPR137B, GPSM3, GRAMD1B, GRAMD4, GRM5, GSTK1, GSTM1, GSTP1, GSTT1, HAVCR1, HAVCR2, HCFC1, HEATR1, HECW2, HLA-A, HLA-B, HLA-C, HLA-DMA, HLA-DMB, HLA-DOA, HLA-DOB, HLA-DPA1, HLA-DPB1, HLA-DQA1, HLA-DQA2, HLA-DQB1, HLA-DQB2, HLA-DRA, HLA-DRB1, HLA-F, HLA-G, HMOX1, HSD17B8, HSPA1L, HSPD1, HTR2A, HTRA1, IAH1, ICA1, ICAM1, ICAM3, ICOS, IFIH1, IFNG, IGF1, IGF2, IKBKB, IKBKE, IL10, IL12A, IL12B, IL12RB1, IL13, IL15, IL17A, IL17F, IL18, IL18R1, IL1A, IL1B, IL1R1, IL1RN, IL2, IL21, IL23R, IL2RA, IL2RB, IL3, IL33, IL37, IL38, IL4, IL4R, IL6, IL6R, IL7R, IMPA2, INF2, IP6K3, IRAK1, IRAK3, IRF1, IRF5, ITCH, ITGAM, ITGAV, ITPA, ITPR2, ITPR3, JAM2, JAZF1, KAZN, KIF3A, KIF5A, KLF12, KLRC1, KLRC2, KLRC4-KLRK1, KLRK1, LCE3C, LDLR, LEAP2, LEMD2, LGALS2, LGALS3, LILRA4, LMNB1, LRRC18, LST1, LTA, LY6G5C, LY6G6C, LY6G6D, LY6G6F, MACIR, MACROD1, MAGI3, MAML2, MANSC1, MAP3K1, MAP3K14, MBD4, MBL2, MBP, MCCD1, MECP2, MICA, MICB, MIF, MLN, MMEL1, MMP1, MMP13, MMP2, MMP3, MMP7, MMP9, MOB3B, MPG, MPIG6B, MSH5, MSRA, MT-CO2, MT-CYB, MTHFD1, MTHFR, MTNR1B, MTR, MTRR, MUC22, MUCL3, MYD88, MYH7B, MYO9B, MYPN, NAA10, NAA25, NACC1, NADSYN1, NAT2, NCF2, NCF4, NCR3, NECAP1, NELFE, NFKB1, NFKB2, NFKBIA, NFKBIB, NFKBIE, NFKBIL1, NLRP1, NLRP2, NLRP3, NOD1, NOD2, NOS2, NOS3, NOTCH4, NPAS2, NPSR1, NR3C1, NRG3, NRM, NSD1, OGG1, OR1A1, OS9, OSMR, P2RX7, PADI4, PALLD, PARP1, PATJ, PBX2, PDCD1, PDCD1LG2, PDE3B, PDLIM4, PDZRN3, PHACTR3, PHF19, PHRF1, PHTF1, PLAU, PLB1, PLCB1, PLCL2, PLPP3, PODXL, POLB, PON1, PPARG, PPP1R11, PPP1R9A, PPP3CA, PPT2, PRDM1, PRICKLE2, PRKCH, PRL, PRRC2A, PRXL2B, PSMB2, PSMB8, PSMB9, PSORS1C1, PTGES, PTGS2, PTPN2, PTPN22, PTPRC, PTPRT, PXK, RAC2, RAD50, RAD51B, RAPGEF6, RASGRP1, RCAN1, RCOR3, REL, RETN, RFC1, RGS14, RIC8B, RIN3, RING1, RIPK1, RNF175, RNF39, RNF5, RSBN1, RTKN2, RUNX1, SAA1, SAPCD1, SARS2, SCGB1A1, SELE, SELENOS, SEMA6D, SERPINE1, SERPING1, SFRP1, SFTPD, SH2B3, SHANK2, SHMT1, SKIC2, SLAMF6, SLC10A2, SLC11A1, SLC12A5, SLC22A4, SLC22A5, SLC39A11, SLC44A4, SLCO1B1, SLCO1C1, SNCA, SOCS1, SOCS3, SOD2, SPARC, SPATA13, SPATA31F1, SPHKAP, SPINT4, SPNS1, SPOCK1, SPP1, SPRED2, SPRR2F, STAT1, STAT2, STAT4, SUMO4, SVOP, SYNGAP1, SYNGR1, SYT1, TACSTD2, TAGAP, TANK, TAP1, TAP2, TAPBP, TBX21, TCF19, TCF7L2, TF, TGFB1, TIMD4, TIRAP, TLK1, TLR1, TLR10, TLR2, TLR3, TLR4, TLR5, TLR6, TLR7, TLR8, TLR9, TMEM117, TMEM178B, TMEM187, TNF, TNFAIP3, TNFRSF11B, TNFRSF1A, TNFRSF1B, TNFSF11, TNFSF13B, TNIP1, TNPO3, TNXB, TP53, TPMT, TRAF1, TRAF6, TRHDE, TRIM10, TRIM15, TRIM26, TRIM31, TRIM32, TRIM40, TRIM67, TSBP1, TTC7A, TYK2, TYMS, UBASH3A, UBE2L3, UBE2Q1, UBE4A, UCP2, UNG, UQCC2, USP40, UVRAG, VARS2, VCAM1, VDR, VEGFA, VIPR1, VPS37C, VPS52, VTCN1, WDFY4, WHR1, XRCC1, ZFP36, ZGPAT, ZNF302, ZNF391, ZNF705A
Column: 41467_2025_65346_MOESM8_ESM.xlsx-Rheumatoid_Arthritis-ABCB1

Paper: PMC12789462 (part 2 of 2)
